Source: Rummagene, which extracts columns of genes from supplementary tables. Genes are given as human symbols even where the study used another organism, and not in the table's order.

Genes (9): CAVIN2 CDKN2C DAB2 ECT2 FSTL1 HMMR MDFIC STMN1 TNS1
Column: Data_Sheet_1.docx-0-AMOTL2
Caption: myeloid leukemia (AML), it did not downregulate LATS2 expression as it did in LGG (**Supplementary Figure 1A**)  Click here for additional data file

Genes (9): AGFG2 CENPF DDAH1 EMP2 GADD45B NDRG1 SERPINE1 TGFB2 TOP2A
Column: Data_Sheet_1.docx-0-ANKRD1
Caption: myeloid leukemia (AML), it did not downregulate LATS2 expression as it did in LGG (**Supplementary Figure 1A**)  Click here for additional data file

Genes (9): ASAP1 COL4A3 ETV5 GAS6 ITGB2 PDLIM2 SGK1 TGM2 TSPAN3
Column: Data_Sheet_1.docx-0-AXL
Caption: myeloid leukemia (AML), it did not downregulate LATS2 expression as it did in LGG (**Supplementary Figure 1A**)  Click here for additional data file

Genes (8): CRIM1 DLC1 FGF2 GGH ITGB5 PHGDH SH2D4A THBS1
Column: Data_Sheet_1.docx-0-BICC1
Caption: myeloid leukemia (AML), it did not downregulate LATS2 expression as it did in LGG (**Supplementary Figure 1A**)  Click here for additional data file

Genes (8): CCN2 DUSP1 FLNA GLS LHFPL6 PMP22 SHCBP1 TK1
Column: Data_Sheet_1.docx-0-BIRC5
Caption: myeloid leukemia (AML), it did not downregulate LATS2 expression as it did in LGG (**Supplementary Figure 1A**)  Click here for additional data file

Genes (8): CCN1 DUT FSCN1 HEXB MARCKS SCHIP1 SLIT2 TNNT2
Column: Data_Sheet_1.docx-0-CDC20
Caption: myeloid leukemia (AML), it did not downregulate LATS2 expression as it did in LGG (**Supplementary Figure 1A**)  Click here for additional data file

Paper: PMC7642219
